Paper: PMC12696006
Gene lists read by software from the paper's tables and supplementary files (Rummagene). Names were converted to human gene symbols, whatever the organism studied; row order is not kept.

Column: 41467_2025_67209_MOESM1_ESM.pdf-4-Unnamed_0
Genes (22): ICAM1, CD40, VCAM1, CCL2, CXCL1, MMP1, NOS2, CD80, MMP9, CXCL2, CD44, FAS, IL6, CD86, TNFAIP3, PTGS2, MMP3, LTB, IL1B, CXCL3, TNFAIP8, BIRC3

Column: 41467_2025_67209_MOESM1_ESM.pdf-4-delT
Genes (15): CD86, FAS, CD40, CXCL1, TNFAIP8, ICAM1, NFKBIA, VCAM1, CCL2, CD80, CXCL2, MMP9, IL6, MMP3, PTGS2

Column: 41467_2025_67209_MOESM5_ESM.xlsx-deg_clones-Unnamed_0
Genes (774): DEPP1, ARMH4, PRDM8, NES, NMNAT3, CXCL1, MAN1C1, CYP4X1, ONECUT2, TMC5, FAM174B, ABLIM2, ENTPD2, FLVCR2, RGCC, ATP6V1B1, BCL11B, GMPR, ACOX2, DDN, KRT8, KRTCAP3, GABRA2, EVI2B, ELAVL2, GGT5, CSRNP3, SPAAR, NFKBIZ, EPGN, CYP4B1, TCF7, SPARC, BAIAP2L2, C10orf90, ARHGAP24, IFIT3, NALCN, CYP4F2, RXFP1, SBSPON, GPM6B, NRSN2, SLC2A6, ZNF736, ITGB2, RERG, MTHFD2L, GLUL, MAN1A1, ACOT1, BARX2, ZNF140, ZFP69, COL16A1, FGFBP1, FADS2, BSN, ATP2C2, DEPDC7, CEMIP2, CHN2, SFMBT2, OVOL1, ARHGAP29, NOSTRIN, KLK7, AHRR, ATP1B1, ARL11, KRT80, GHR, IFI44, COL8A1, FPR1, EGF, APOBEC3F, HOXB2, KCNK2, PNPLA3, CFI, IFI44L, ASIC1, ZG16B, SLC6A11, DPYD, STOX2, UNC13D, LY75, SMOC1, EBF4, ACKR1, XKRX, SCAMP5, GUCY2D, SULT1B1, NCR3LG1, LAPTM5, DRC10, MEGF9, KLHL4, S1PR1, CHRNB2, RIMS3, ZNF790, ZEB2, IL1R1, RASL11B, PLXNC1, PLCB4, SULT1A2, CUBN, CNFN, EPS8, CIMIP2C, ADRB2, XKR3, GPLD1, PTX3, DUSP5, ATAD3C, SELENOP, ADAP2, ZNF608, COX6B2, ACSL1, FAT4, KLK6, CFAP54, PNLIPRP3, AKR1B15, GAL3ST4, SHROOM2, NPM2, TMEM139, MLPH, AP1M2, PPM1J, KLRC3, AOC1, ZNF738, LURAP1L, BTBD16, NAP1L5, PTGER4, GBP2, S1PR2, PROM2, RTN2, C2CD4A, KLHL38, ZNF726, TNFAIP6, GLDC, AKR1C2, MFSD2A, ARK2C, CHD7, KLRC2, PKP2, ALDH1L1, TMEM171, LAD1, POF1B, ARTN, ZNF32, TM4SF1, CDH2, CXCL3, C5orf46, ANGPT1, TMEM176B, FABP6, PHACTR3, ZNF880, STMN3, CRAT, CAPN8, DYNC1I1, ICAM5, BST2, SMARCA1, MAPK4, CSF1R, WFDC2, HECW1, TMEM54, CACNB2, NLGN4X, SQSTM1, GNAZ, MXD4, POLR1G, SAMSN1, PIGZ, RGL3, PDE6A, RUNDC3B, GOLT1A, C2CD4C, VNN2, TBX20, BLNK, LEF1, ARRB1, C1orf21, PDCD1LG2, PRDM5, ZNF287, ESYT3, SHOC1, FIBCD1, STAP2, IRAK2, LPXN, SLITRK5, CORIN, KLK11, MYBPC1, GALNT12, GRAMD2A, TIPE3, TCEA3, APOBR, ZNF732, MYO1G, ADAMTS1, FCHO1, DMC1, OSGIN1, PMP22, TNFAIP2, IQCN, HNF4G, CTSE, ETNK2, PDE3B, EXO5, STAC2, ASAP3, ADH1B, IL11, ADRA2C, KCTD8, MILR1, ERC2, ADM, PLPP3, RNF157, SATB1, TNIP3, SLC26A7, UBE2S, ZNF85, PAK3, SOWAHB, TMT1A, TMEM74, IFNGR1, PAOX, PXYLP1, LAMA4, NAV3, STARD8, F2R, SRGN, SLC45A1, FBXO24, TBL1X, PLAC8, TMEM150C, GCNT2, MMP19, CYBA, ARID5B, TCN2, STK32A, FAM9B, CCBE1, KIAA0319, THBS1, PNKP, SNCG, HOXA3, RARRES1, RAB39B, PRKD1, PNRC1, NRP1, ZNF711, KIF26B, LPIN1, ZBED2, REEP2, ILDR1, CCN2, GIPR, TEK, SLCO1B3, EVA1A, ELMOD1, TMEM145, DLX1, GSDMA, SVEP1, PADI1, MPZ, TINCR, PDLIM2, RASIP1, MYH14, ZNF382, IL33R, CYP4Z1, ATP6V0A4, B3GAT2, COL5A3, CCDC106, G6PD, ST18, MYL9, DCN, SOX9, SPOCK1, GDPD3, GPR63, AOX1, SEMA3E, FMN2, LYPD6B, SYN3, CD302, ADRA1B, RIBC2, SPMIP4, HOXB6, GPR37, ZEB1, SULT2B1, COL12A1, CARMIL3, IL22RA2, SEPTIN3, CLDN1, RIPOR2, ANKS1B, CAMK4, CAVIN2, EVI2A, POU5F1, HYPK, C3, ANKRD35, CXXC5, AKR1B10, ALDH1A3, CACNB4, TSPAN1, CAPN5, CPPED1, NFIL3, DENND1C, CXCR4, SLC25A18, APBB1, MFGE8, CPM, ACSL5, COL18A1, SOD2, TMEM74B, KIAA0513, PTGFR, ADGRG2, PLEKHA6, CDC42EP5, ENPP4, PCDH7, MCF2, PPARG, CADM3, KLRC1, TMT1B, H2BC15, SLC52A3, EBF1, ISYNA1, KDR, ZNF285, B4GALNT3, ST8SIA1, IL18R1, PIK3IP1, ACOT2, FETUB, SERPINF2, MCTP1, KCNMB3, CBLN3, DHRS2, RAB30, SELENBP1, MAP3K8, AIF1L, SLC44A2, DNAH3, HOXA4, STAT5A, TNS2, SLC16A5, CD99L2, FAM124A, LEPR, LAT2, AKR1C3, TOX2, WNT5A, PKN3, MT1F, MAB21L3, PITX2, PANX2, BMP6, TDRD6, TRPV4, ABCD2, ACP5, GNE, CDH8, PBLD, ARID3A, PCDH18, LRRN1, LMCD1, SERPINA5, DIP2C, TAS1R3, PSD4, IGDCC4, S100A8, BEST2, TMEM92, VILL, NME5, PLAAT1, PGCKA1, SLC47A1, EYA1, SLAIN1, SYT12, RIPPLY2, ELFN2, HPD, GPRC5C, GALNT15, PNMA8A, UBE2L6, KLC3, PAPPA2, CCDC74B, NBEA, ZNF883, NABP1, ANXA6, GLIS2, SBSN, CXCL8, SLC16A9, RHCE, VWA5A, SCN8A, PDK4, HERC5, NWD1, ABHD5, RNF128, TFPI, MGAT5B, HEY2, FGF5, PMEPA1, HYAL1, SEMA5A, LRIG1, FIBIN, FAM20C, SRSF12, CDKN2D, WNT9A, SLC35E4, C1S, CCDC74A, CDKL2, CCDC149, GAB3, BCL6, TMEM169, CHI3L2, DUSP10, SQOR, HOXB3, MAGEE1, SYT11, RTN1, LYPD3, ERBB4, ACP3, FGF12, LRRC3, HAPLN3, WNT3A, SEMA5B, ACSF2, HSD11B1, NCOA7, ATP8B4, BRSK2, GBP1, CHADL, SLC26A2, IGFBP6, SPSB1, SCNN1G, HSD17B2, PLCB1, MYOM1, BTG1, OPN3, ANXA9, ABCC3, CACNA1D, PCLO, SPRR1B, DLX6, SULT1E1, NELL2, NAMPT, ZNF506, GRHL3, AK7, TUBB2B, WNT10A, SPTSSA, FN3K, ERICH2, PRKG2, RND2, VASH1, GK5, KIF5C, PDGFB, ZNF22, ABCA9, LYPD5, PAPPA, C3orf18, MACC1, FGFR1, HOXA9, CYP39A1, DYSF, TNIK, TDRD5, LZTS1, SLC22A23, WIPF1, ATOH8, EMP3, CARD16, TMEM100, LPAR1, LINGO2, FAM43A, GAS1, FAXDC2, PPARGC1A, SERPINE2, SUSD4, TSC22D3, RORC, GYS2, KCNQ3, NTNG1, SCNN1B, DGKG, CACNA2D3, PSCA, KLK5, PLLP, P2RX6, PRR15L, COXFA4L3, KAZN, PIK3R3, ZBTB46, TMEM121, GSDMC, TBXAS1, CFH, GNG4, ARHGDIB, CNTN1, A2ML1, LMX1B, S100A4, AKR1C1, CCDC28B, GPR141, TMEM156, SLCO2A1, NEXN, NAPSA, CRYBA2, ADAM22, ZNF681, KCNJ2, PTPN22, ZNF256, MAK, CSF3, NRCAM, SOX18, ANKRD6, PTPRB, DPF1, CORO2A, CYRIA, SGK1, ABLIM3, PLAAT4, BBOX1, RUNDC3A, CTF1, ACKR3, PLPP4, DUOX1, PIK3C2G, CDKN1C, MYEOV, HPGD, KLF15, ITGA10, CCDC170, VNN1, B3GNT8, RBPMS2, SLC9A2, IL6, ABCC2, TMOD2, ACVR1C, TNFSF14, TGFBR3, KLF9, AKR1E2, KANK4, IRF5, ABCA6, DSEL, MAPT, ALDH3A1, SNED1, CHST6, OVCH1, ARMC12, SIPA1L2, IL1R2, NPR3, TFAP2C, SPX, PLA2G4C, TRPV3, NIBAN1, S1PR3, C1RL, ADAM12, SLC16A4, KRT13, KLK10, PHEX, PDE7B, GOLGA7B, PADI4, SERPINA1, DTNA, ST3GAL5, MTARC1, PRR16, CEACAM19, BTN3A3, DNAJB4, TCIRG1, EPHA10, CA2, TMTC1, CDIP1, PDGFRL, CES4A, FUT1, CLEC2B, EHF, TNS1, ISL1, FOXF2, COL13A1, MFAP5, TENM1, ZNF570, BASP1, S100A9, GCLC, S100P, HOXC5, AGR2, POLN, ZNF501, EYS, KCNJ15, GATA2, TACC2, RSPO2, NUP210, COPZ2, ILDR2, MAP7D2, PLSCR4, OLAH, CERCAM, IL6R, CXCL2, ERRFI1, KYNU, KLK8, ARL9, IKZF2, NUDT11, BEAN1, ARHGAP9, COL24A1, AMN1, POGLUT3, SLC7A2, ARRDC3, CXCR1, ODAD2, DDC, DHRS9, NKX6-1, ASRGL1, CES1, FBLN1, C15orf62, TNFSF13, ZNF671, CNTN3, MMD, DENND3, SFTPB, PARVB, EGR2, ADD2, RTL8B, SUSD1, TMEM216, C5AR1, TLR2, SMIM17, MEIS3, RHCG, SP140, GLRX, NFATC4, LY6D, MPO

Column: 41467_2025_67209_MOESM10_ESM.xlsx-Fig_7a-Unnamed_1
Genes (7): CXCL1, NFKBIZ, RELA, CXCL3, CXCL8, IL6, VIM
